Source: Rummagene, which extracts columns of genes from supplementary tables. Genes are given as human symbols even where the study used another organism, and not in the table's order.

Genes (14): FAU, HTR1E, RPS17, RPS18, RPS19, RPS20, RPS21, RPS23, RPS24, RPS25, RPS26, RPS27, RPS28, RPS29
Column: RA-009-C8RA08732F.nxml--Sample_1
Caption: external standard methods. The individual and total amounts of the analytes were summarized in **Table 6**  Content of the 8 detected compounds in Isodon japonica samplesaHebeirubescensin KS1S2S3S4S5S6S7S8S9S10S11S12S13S14S15S16S17S18S19S20S21S22S23S24S25S26S27S28S29S30S31

Genes (19): FAU, HTR1E, PSMD1, RPS13, RPS15, RPS16, RPS17, RPS18, RPS19, RPS20, RPS21, RPS23, RPS24, RPS25, RPS26, RPS27, RPS28, RPS29, RPS5
Column: RA-009-C8RA08732F.nxml--Samples

Paper: PMC9059629
